Paper: PMC5620323
Source: Rummagene, which extracts columns of genes from supplementary tables. Genes are given as human symbols even where the study used another organism, and not in the table's order.

Column: oncotarget-08-69086.nxml--Major_targets
Genes (19): ATMIN TWIST1 MAP1LC3A HMGB1 ZNRF3 PDCD4 CD44 VEGFA TP53 DTL KRAS PTEN TCEAL1 HDAC4 HIPK3 EYA3 EZH2 POU5F1 BCL2
